Paper: PMC8261504 (part 117 of 183)
Source: Rummagene, which extracts columns of genes from supplementary tables. Genes are given as human symbols even where the study used another organism, and not in the table's order.

Column: ADVS-8-2101458-s006.xlsx-S_Table_8_1_TCGA-Unnamed_98
Caption: Supporting Table 8.1  Click here for additional data file
Genes (1163): ABCC3, ABHD10, ABHD2, ABLIM1, ABR, ACACB, ACAP1, ACER2, ACKR1, ACP2, ACP3, ACSL3, ACSL5, ACTR2, ADCY2, ADCY4, ADCY7, ADD3, ADGRE3, ADGRG2, ADORA3, AGAP4, AGER, AGGF1, AGR2, AGT, AGTR1, AK5, AKAP12, ALCAM, ALDH1B1, ALDH3B1, ALDH6A1, ALG11, ALG9, ALK, ALOX15B, ALOX5AP, AMOTL2, AMPD3, ANK3, ANKRD12, ANKRD37, ANKRD40, ANO1, ANOS1, ANP32A, ANXA1, ANXA13, ANXA3, ANXA7, ANXA9, AOX1, AP5S1, APOA1, APOBEC3G, APOD, APOL3, APPBP2, AQP9, ARAP1, ARHGAP17, ARHGAP26, ARHGAP27, ARHGEF26, ARHGEF28, ARL13B, ARL4D, ARNT, ART5, ASL, ASXL2, ATAD2, ATAD3A, ATF3, ATF4, ATOSA, ATP11A, ATP1A1, ATP2A3, ATP2B4, ATP5F1A, ATP6V0A1, ATP6V0B, ATP6V0D1, ATP6V1C1, ATRX, AURKA, AVPI1, AZGP1, B2M, BAK1, BATF3, BAX, BBS10, BBS7, BCAS1, BDH2, BET1, BEX3, BHMT2, BLVRB, BNIP3, BNIP3L, BPGM, BRCA1, BRI3, BRI3BP, BRSK2, BST2, BTD, BTG2, BTG4, BTN1A1, BTN3A2, BUB1B, BUB3, C1D, C1R, C1S, C7orf25, CA6, CA9, CACNG3, CACYBP, CALCB, CALM1, CALU, CAMKV, CAMTA1, CAPG, CAPN2, CAPN7, CAPS, CAPS2, CAPZA1, CARNS1, CASP1, CASP10, CASP9, CAST, CAVIN1, CBLC, CBLN1, CCDC6, CCDC83, CCL19, CCL2, CCL27, CCL3, CCN5, CCNB1, CCNB2, CCND2, CCNE2, CCR2, CCR6, CCR7, CCR8, CCT2, CD151, CD276, CD300C, CD44, CD86, CD9, CDC14B, CDC42, CDC42SE1, CDCA8, CDH17, CDIPT, CDK1, CDK14, CDK18, CDK5RAP3, CDKN1A, CDT1, CDV3, CEBPA, CEBPB, CELSR2, CENPA, CENPI, CENPK, CENPQ, CEP135, CEP55, CEP57L1, CFAP410, CFD, CH25H, CHAC1, CHCHD5, CHEK1, CHEK2, CHIT1, CHRDL1, CHRNA5, CHST10, CHST5, CHUK, CILK1, CITED2, CKAP4, CKMT2, CKS1B, CKS2, CLASP2, CLDN15, CLDN8, CLEC4E, CLIC4, CLN5, CLPX, CMTM3, CNGA1, CNKSR3, CNNM4, CNOT3, CNPY4, COL1A2, COL4A5, COMMD2, COMMD5, COPRS, COQ8A, CORO1A, CORO2A, CORO6, COX6A1, COXFA4L2, CPE, CPNE2, CREBBP, CREG1, CROT, CRTAC1, CRX, CRYBB2, CSF2, CSF2RB, CSNK1G2, CSRNP1, CST3, CSTA, CSTF2T, CTHRC1, CTNNA2, CTNND2, CTPS1, CTSD, CTSF, CTSK, CTSS, CX3CL1, CXCL1, CXCL12, CXCL6, CYB5A, CYCS, CYP1B1, CYP4F11, CYP4F12, CYTH1, DAPP1, DBH, DBN1, DCAF4, DCPH1, DCUN1D1, DDIT4, DDX10, DDX18, DENND1A, DENR, DEPDC1, DEXI, DGAT2, DGCR2, DHCR24, DLG5, DNAH2, DNAJA1, DNAJB9, DNAJC15, DNAJC6, DNAJC8, DNAJC9, DNASE1L1, DNMT3B, DOCK10, DOCK3, DOK2, DRC9, DSG2, DSG3, DSN1, DTD1, DTX2, DUSP6, DVL1, DYNLL1, E2F2, E2F7, EAF1, ECH1, ECHDC2, ECHS1, ECI2, EDC4, EED, EFS, EGLN1, EID2, EIF1B, EIF2B5, EIF3B, EIF3J, EIF3L, EIF4A1, EIF5, ELAC1, ELK1, ELOVL6, EML2, EMP3, ENDOU, ENPP4, ENPP5, EP400, EPB41L5, EPHB2, EPO, ERBB3, ERGIC2, ESR1, ESRRA, ESRRG, ETF1, ETFBKMT, EXOC4, EXOC6, F2, F7, FABP7, FAM13A, FAM171A1, FAM177B, FAM53C, FANCL, FARSA, FASLG, FBN2, FCMR, FEZ1, FEZ2, FFAR2, FGD6, FGF13, FGF17, FGR, FKBP4, FKBP5, FLI1, FLNB, FLT3, FN1, FOS, FOXA1, FOXF1, FOXO1, FOXO3, FOXQ1, FPGS, FRAT2, FRYL, FSCN1, FTH1, FUT4, FUZ, GAB1, GABPB2, GADD45A, GALK1, GALNT14, GAPDH, GART, GAS2, GAS2L1, GBP3, GCAT, GCH1, GFM1, GFOD1, GGT6, GJC2, GK2, GLI1, GMFB, GNAI1, GNAI3, GNAL, GNAQ, GNB1, GNB3, GNG12, GNG7, GNL2, GORAB, GOT2, GPATCH11, GPATCH2, GPM6B, GPR18, GPR183, GRIA4, GRK4, GRM7, GRN, GRPR, GSK3B, GSTA1, GSTM2, GSTO1, GTF2B, GTF3C1, GTPBP3, GUCY1A1, GYS1, GYS2, GZMA, H2AC11, H2AC6, H2BC11, H2BC5, H2BC9, H3C7, H4C3, HACD2, HACL1, HAS2, HBD, HBZ, HCN3, HDLBP, HERPUD2, HEXD, HEXIM1, HGF, HGS, HIPK2, HLA-DOB, HLA-DQB1, HMCES, HMG20B, HMGB1, HMGB2, HMGB3, HNRNPA1, HNRNPDL, HNRNPM, HNRNPR, HOXA3, HOXA9, HOXB13, HOXB2, HOXB4, HOXB7, HPD, HPS3, HPX, HRAS, HSBP1, HSD17B7, HSDL2, HSPA12B, HSPA1A, HSPA5, ICAM3, ID1, IER3, IFIH1, IFNA7, IFT25, IGF1, IGF2R, IGFBP2, IL12RB2, IL13RA2, IL17RE, IL18, IL1B, IL1R2, IL1RAPL1, IL1RN, IL33R, IL36RN, IL4R, IL6ST, INAFM1, INHBE, INPP5F, INSIG1, INSIG2, INSL3, IRAK1, IRX3, IRX6, ISG20, ISY1, ITGA1, ITGA2, ITGA4, ITGA6, ITGAM, ITM2B, ITPKB, JAGN1, JMJD1C, JOSD1, JUND, JUP, KANK1, KCNJ2, KCNK1, KCNMB4, KCTD15, KHDRBS3, KIF17, KIF23, KIF2C, KIFC1, KLC3, KLF12, KLF4, KLF9, KLHL2, KLHL22, KLHL24, KLK2, KPNA3, KRT14, KRT17, KRTAP3-3, KRTDAP, LAMA2, LAMA3, LAMB1, LAMB2, LANCL1, LDHA, LDLR, LDLRAD4, LEF1, LEFTY1, LEPR, LGALS1, LGALS12, LGALS4, LGMN, LHX6, LIFR, LIG1, LITAF, LNPEP, LRCH4, LRRC2, LSP1, LSS, LTBP4, LUC7L3, LUM, LURAP1L, LY75, MAD2L1, MAFB, MAFF, MAG, MAGEA6, MAGEA9, MAGEF1, MALL, MAMDC4, MAN1A1, MAOA, MAP2, MAP3K20, MAP3K3, MAPK13, MAPK3, MAPK6, MAPK9, MATN2, MBP, MC3R, MCF2L, MCHR1, MCM10, MCM5, MDM2, MECOM, MED13L, MEI1, MEIS2, METTL3, MGAT1, MGLL, MGP, MICALL2, MIF4GD, MIMS2, MKI67, MKNK2, MLPH, MLYCD, MMP1, MMP10, MMP12, MMP16, MMP2, MMP7, MMUT, MND1, MNDA, MOAP1, MPHOSPH8, MPV17, MRPL42, MRPS18B, MSMO1, MSRA, MT1G, MT2A, MTCH2, MTHFD2, MTHFD2L, MTM1, MTRR, MTTP, MYBBP1A, MYCBP, MYCN, MYCT1, MYH11, MYH6, MYL1, MYO7B, MYOG, MZT1, NAA15, NABP1, NAF1, NAGPA, NAV3, NBL1, NCAPH, NCF2, NCK1, NCOA1, NCSTN, NDRG1, NDUFA11, NDUFS6, NECTIN2, NEDD4, NEFL, NEFM, NEMF, NFATC3, NFIC, NFYB, NHP2, NID2, NINJ2, NIT1, NLRP12, NMU, NNMT, NNT, NOCT, NOG, NQO1, NR0B2, NR1D1, NR4A3, NRN1, NRP1, NRXN3, NSF, NTNG1, NUP133, NUP210, NUP54, OGDH, OGT, OLFM1, OLIG1, OLR1, OPRL1, OR4D9, OR4F15, OR8B12, ORC4, ORC6, OVOL2, P2RY2, PABPC1L2A, PACRG, PADI4, PAK1, PALM2AKAP2, PALS1, PAPOLB, PARP12, PARP4, PARP8, PAX1, PBK, PCBD1, PCDH7, PCDHB14, PCDHGB7, PCNA, PDCD10, PDCD4, PDE2A, PDE4D, PDE7A, PDGFRA, PDK3, PDLIM1, PDS5B, PEA15, PECAM1, PERP, PEX13, PEX3, PFDN4, PFKFB3, PFKL, PFKP, PFN3, PGK1, PGM2L1, PGM3, PHB1, PHLDB1, PHTF2, PIAS3, PIF1, PIK3CD, PIK3CG, PIK3R1, PIK3R3, PIMREG, PITX2, PKIG, PKMYT1, PKN2, PLA1A, PLA2G4A, PLA2G4B, PLA2G4D, PLCB3, PLD1, PLEKHB1, PLOD1, PLPBP, PLPPR1, PLTP, PLXDC1, PNCK, PNKD, PNN, PNP, PNPT1, POLD1, POLR2A, POLR2G, POLR2I, POLRMT, POMC, PPA1, PPBP, PPFIA1, PPP1CC, PPP1R3C, PPP1R8, PPP3CC, PPP4R3B, PRDX3, PRDX6, PRF1, PRKAB2, PRKAR1B, PRKCA, PRKCG, PRKD1, PROC, PROM2, PROX1, PRR15L, PRRC1, PSAT1, PSIP1, PSMA3, PSMA5, PSMB3, PSMB5, PSMB7, PSMC3, PSMD12, PSMD3, PSMD6, PSME1, PSMF1, PTGDS, PTPN14, PTPN6, PTPRM, PTPRN, PTTG1, PTX3, PXDN, PYCARD, RAB11FIP1, RAB13, RAB18, RAB1A, RAC2, RAD17, RAD51AP1, RAD51C, RAF1, RAI14, RALB, RAMP3, RAN, RANBP1, RAPGEF1, RAPGEF6, RARA, RARB, RASA3, RASSF2, RB1, RBBP6, RBM24, RBM41, RBM47, RCC1, RCN1, RDX, RELN, RFC5, RFLNB, RFTN1, RGS18, RIC8B, RINT1, RIPK3, RIPOR2, RMDN3, RNASE2, RNASEH2B, RNF13, RNF2, RNF213, RNMT, ROMO1, RORA, RPA1, RPA4, RPL10, RPL18, RPL18A, RPL27A, RPL30, RPL31, RPL37A, RPL7A, RPN1, RPRD2, RPS11, RPS17, RPS27A, RPS3A, RPS6, RPS6KA2, RPS6KL1, RPS8, RRM1, RRM2, RRP12, RSKR, RSPO2, RTN1, RTP4, RUBCNL, RUNX1T1, RUSC1, S100A8, S100A9, SACK1C, SAMHD1, SAT1, SDC1, SDCBP, SDF2, SEC61A2, SEC61B, SEMA3A, SEMA4C, SEMA4G, SERBP1, SERF1A, SERINC3, SERPINB1, SERPINB2, SERPINE2, SERPINH1, SERTAD4, SESN1, SEZ6, SF3B1, SF3B3, SFR1, SFRP1, SGK1, SGMS2, SHANK2, SHC2, SHFL, SHISAL2B, SIAE, SIPA1L2, SIPA1L3, SIRPA, SKA1, SLAMF1, SLC12A1, SLC12A7, SLC13A2, SLC19A2, SLC25A40, SLC25A5, SLC27A3, SLC29A2, SLC2A3, SLC35B1, SLC38A4, SLC39A8, SLC3A2, SLC44A1, SLC46A1, SLC49A3, SLC4A4, SLC4A5, SLC4A9, SLC51B, SLC5A9, SLC6A2, SLC9A9, SLCO2B1, SLFN11, SMARCA2, SMDT1, SMPD4, SMPDL3A, SMYD2, SOAT1, SORL1, SOX9, SPAG5, SPHK1, SPNS2, SPOCK2, SPRY1, SPRY2, SPTSSA, SRM, SRPX, SRRT, SRSF3, SSX1, ST3GAL3, ST6GALNAC4, ST7, ST8SIA3, STARD5, STAT3, STAT5B, STEAP2, STMN1, STMN2, STOML2, STON2, STOX2, SUCO, SULT1C2, SUMO1, SUMO2, SUPT6H, SYBU, SYNGR2, SYNPO, TAB2, TAF15, TAF4, TAF6, TANC2, TBC1D17, TBC1D31, TBP, TCF4, TCF7L2, TEAD1, TEAD2, TENT5C, TERF1, TESC, TFCP2L1, TFDP2, TFRC, TGFB2, TGFBR2, TGIF1, THBS2, THEM5, THNSL1, THOP1, TIMM9, TIMP2, TINAGL1, TIPIN, TK1, TK2, TLE4, TLE6, TLR4, TLR6, TM2D3, TMC5, TMCC1, TMEFF2, TMEM117, TMEM147, TMEM248, TMEM263, TMEM45A, TMEM47, TMEM72, TMEM97, TMTC1, TNF, TNFAIP1, TNFAIP2, TNFAIP6, TNFRSF10A, TNFRSF11B, TNFRSF12A, TNFRSF4, TNFSF10, TNFSF4, TNMD, TNNC2, TNS1, TOB1, TOP1, TOP2A, TP53INP2, TPD52L2, TRA2B, TREX1, TRIM21, TRIM58, TRIO, TRMT2A, TRPV1, TSC2, TSC22D2, TSC22D4, TSFM, TSLIG3A, TSLIG3B, TSPAN11, TSPAN2, TSPAN3, TTK, TTL, TTPA, TUBA1A, TUBB2A, TUBB4A, TUSC2, TUSC3, TUT7, TWIST2, TXN2, TYROBP, UBA5, UBA52, UBA7, UBC, UBE2D2, UBE2E2, UBE2I, UBE2L3, UBL3, UBTD1, UBXN1, UCK2, UGCG, UMPS, UNC13D, UNC5B, UPB1, UPF3B, UPK1B, UQCRB, USP16, UTP20, VAPB, VASH1, VASN, VCX, VDR, VGLL4, VPS28, VPS50, WARS1, WASF1, WDHD1, WDR45, WDR54, WLS, WNT6, WNT8A, WWTR1, XPA, XPNPEP1, XPO1, XPOT, YTHDF2, ZAP70, ZBTB39, ZDHHC13, ZEB2, ZER1, ZFYVE16, ZKSCAN1, ZNF217, ZNF23, ZNF230, ZNF281, ZNF324, ZNF43, ZNF45, ZNF516, ZNF668, ZNF844, ZWINT

Column: ADVS-8-2101458-s006.xlsx-S_Table_8_1_TCGA-Unnamed_99
Caption: Supporting Table 8.1  Click here for additional data file
Genes (1146): ABCA1, ABCB1, ABCB9, ABHD11, ABHD12, ABHD17C, ABI2, ABR, ACAA1, ACACB, ACAT2, ACE, ACKR3, ACSL3, ACTN1, ACTR1A, ACTR3, ACVR1C, ADAM23, ADAM28, ADAMTS3, ADAP2, ADCY9, ADGRE1, ADM, AIFM1, AIM2, AK2, AK4, AKAP1, AKAP12, AKAP9, AKIRIN2, AKR1B1, AKR1C1, AKT1S1, ALDH1A3, ALDH4A1, ALDOC, ALG13, ALPL, ALX4, AMY1A, ANAPC4, ANAPC5, ANKRD1, ANKRD36, ANKRD55, ANKS1B, ANP32A, ANP32E, AP1S2, AP1S3, AP2A1, AP3S1, APLF, APLN, APLP1, APOA2, APOBEC3G, APOE, APOL3, APOL6, ARF4, ARFGAP3, ARHGAP15, ARHGDIB, ARHGEF26, ARHGEF9, ARL2, ARL4A, ARPC2, ARPC5, ASB1, ASL, ATF2, ATF5, ATG5, ATOSB, ATP11B, ATP1B1, ATP1B2, ATP2B2, ATP5F1A, ATP5F1C, ATP5MF, ATP6V0C, ATP6V1D, ATP8B4, AURKA, AURKB, AVPI1, B3GNT5, BAG1, BBC3, BBS2, BCHE, BCL11A, BCL2A1, BCL7A, BCR, BEX4, BIK, BIRC2, BMAL2, BMI1, BMP1, BOP1, BRCA1, BRD3, BTG3, C11orf52, C11orf96, C1QB, C1QTNF12, C1S, CACNA1A, CACNA1E, CACNB4, CACNG5, CACYBP, CADM3, CADPS, CALCRL, CALU, CAMSAP1, CAP1, CAPG, CAPN3, CAPN6, CAPZA1, CASP4, CATSPER2, CBLB, CBLC, CBR4, CCAR1, CCDC14, CCDC85A, CCL24, CCL25, CCL3, CCNA2, CCNB1, CCNB2, CCND1, CCNE2, CCNYL1, CCR7, CCT5, CD207, CD24, CD2BP2, CD34, CD36, CD38, CD4, CD40, CD44, CD46, CD48, CD70, CD72, CD99, CDC20, CDC42, CDC42EP2, CDC45, CDCA7, CDH13, CDH2, CDH24, CDH6, CDHR2, CDK18, CDK8, CDKAL1, CDKL3, CDKN1A, CDKN1B, CDKN1C, CDKN3, CDO1, CDX4, CDYL2, CEBPD, CELF2, CENPN, CENPO, CEPT1, CERS1, CETN2, CFL2, CHCHD3, CHCHD4, CHD9, CHGB, CHMP4C, CHMP5, CHORDC1, CHRNB1, CIRSR, CITED2, CKM, CLDN10, CLMB, CLPX, CMTM3, CNGB1, CNNM4, CNOT10, CNOT12, CNOT4, COBL, COL15A1, COL5A2, COL8A1, COP1, COPS5, CORO1C, COTL1, COX8A, COXFA4, COXFA4L3, CPNE3, CPSF2, CPXM1, CRABP2, CREB3L2, CRIM1, CRYBG3, CRYZ, CSTF1, CTNNA2, CTNS, CTPS2, CTSC, CTSL, CUL2, CUL9, CXCL1, CXCL13, CXCL14, CXCL3, CXCR3, CXCR4, CYP27A1, CYP2C18, CYSTM1, CYTIP, DAP3, DBI, DBP, DCAKD, DDAH1, DDIT3, DDR1, DDX1, DDX17, DEPDC1, DES, DHFR, DHODH, DKC1, DKK1, DLG3, DNAJA4, DNAJB1, DNAJC22, DNM3, DNTTIP1, DPEP2, DPY19L1, DPYSL2, DRC9, DSCC1, DST, DUSP4, DUSP9, DUT, DYRK4, E2F8, ECHS1, ECT2, EFNB1, EFNB2, EFTUD2, EGFR, EGR1, EGR2, EIF2AK1, EIF2S2, EIF3A, EIF4B, EIF4G2, ELF2, ELK3, ELP3, EMP3, EMX1, ENC1, ENDOD1, ENO2, ENPP1, ENPP5, ENTPD4, EPB41L4A, EPHA3, ERBB3, ERBIN, ERCC6, ERO1A, ERRFI1, ESD, ETF1, ETFB, ETHE1, EWSR1, EXOSC4, EYA3, F10, F11R, F12, F2, F2R, F2RL1, FABP4, FAM107B, FAM110B, FAM131A, FAM174B, FAM199X, FAM234A, FAM241A, FAM53B, FAM76B, FANCA, FARP1, FARSA, FBN1, FBP1, FBXO27, FBXO36, FBXW2, FCER1G, FCGBP, FEM1B, FER, FEV, FGF2, FGF23, FGFBP1, FGFR3, FKBP11, FKBP14, FLNB, FLOT1, FLRT3, FLT3, FMO1, FNDC3A, FOS, FOSL2, FOXK2, FOXM1, FOXO3, FOXP3, FRA10AC1, FXR1, FXYD4, FYN, FZD5, GABBR1, GABRP, GADD45B, GALC, GALNT10, GALNT7, GALNTL6, GAPDH, GBE1, GBP1, GCAT, GCLM, GCNT2, GDF10, GET1, GID4, GIPC2, GJA1, GJB6, GJD2, GLRB, GLRX3, GLS, GLT8D1, GLYATL1, GMCL1, GMPR, GNGT2, GPC4, GPD1, GPER1, GPR132, GPRC5B, GPT2, GPX2, GPX4, GRAMD4, GRB2, GRB7, GRHL1, GRIA2, GRIK1, GRIK3, GRK5, GSK3A, GSN, GSR, GSTM2, GSTP1, GSTT1, GUCD1, GUCY2C, GYS1, GYS2, H2AC18, H2AX, H2BC11, H2BC12, H2BC15, H3-3A, H3-3B, H4C14, H4C3, H4C8, HABP4, HAPLN1, HAS2, HAS3, HBEGF, HCFC1R1, HCN2, HDAC6, HDDC2, HELZ2, HERC4, HGFAC, HHAT, HILPDA, HIP1R, HIVEP3, HK1, HK3, HLA-E, HM13, HMGA2, HMGCR, HMGXB4, HMOX1, HNRNPD, HOXA6, HOXB6, HOXC6, HOXD4, HPS3, HRCT1, HSPA4L, HSPA6, HTR2B, ID1, ID2, IDH2, IDH3A, IFI16, IFI44, IFIH1, IFIT1, IFITM1, IFNA10, IFNA7, IFNA8, IFNB1, IFRD1, IGBP1, IGF1R, IGFBP6, IGSF1, IL17C, IL17RA, IL17RB, IL23A, IL5, ING2, INHBB, INPP5B, INPP5K, INSIG2, IQGAP2, IRAG2, IRF1, IRS1, IRX1, ITCH, ITGAL, ITGB3BP, JPT1, JUNB, JUND, JUP, KATNBL1, KCNE3, KCNJ3, KCNK1, KCNK15, KCNN4, KCTD11, KCTD2, KCTD3, KDELR2, KDELR3, KDM5B, KDM8, KDR, KHSRP, KIAA0040, KIF14, KLC4, KLF4, KLHL13, KLK3, KPNA4, KPNA5, KRT16, KRTAP4-3, KTN1, KYAT3, L1TD1, LAMB3, LAMP1, LAMP3, LAMP5, LAPTM4B, LAPTM5, LARP1, LATS2, LBR, LCOR, LDB3, LDHA, LDLRAD4, LEP, LEPROT, LGALS1, LGALS3, LGALS4, LGALS9, LGALSL, LIAT1, LIMK1, LIN7A, LIPA, LITAF, LMNB2, LOXL2, LRP10, LRP3, LRRC31, LRRTM3, LSM14B, LTB4R, LTF, LUC7L3, LUM, LXN, LYSET, MACF1, MAD1L1, MAF1, MAGED2, MAOB, MAP1B, MAP2K1, MAP2K5, MAP3K4, MAP4K4, MAPKAPK2, MAPT, MATK, MATN2, MBNL3, MC4R, MCF2, MCM4, MCM5, MCM6, MCM7, MCM8, MCRIP2, MCUB, MDP1, ME3, MED13L, MED20, MELK, METAP1, MFAP5, MFSD11, MICAL2, MKI67, MLLT3, MLST8, MMD, MMP11, MMS22L, MOV10, MOXD1, MPZL2, MRPL30, MRPS15, MRPS28, MSH6, MT1A, MTERF1, MTHFD2, MTRES1, MUC1, MUTYH, MXRA7, MYBL1, MYC, MYH9, MYO10, MYO5A, MZT2B, NAA10, NAA15, NAA35, NAA38, NACC2, NADK, NAP1L2, NASP, NAT9, NAV2, NBL1, NCAPG, NCK1, NCKAP1, NCOR2, NDEL1, NDRG1, NECAP1, NECTIN2, NECTIN3, NEFH, NEK7, NEU1, NEUROG1, NFIL3, NFKBIA, NFKBIL1, NFS1, NFYC, NHERF1, NID2, NLRP7, NME1, NME6, NME7, NMNAT1, NMNAT2, NNAT, NOL3, NOP58, NOS2, NPAS2, NPB, NQO1, NR4A1, NRBP2, NRG1, NRIP1, NRIP3, NRP2, NRSN1, NSG1, NTN1, NUAK1, NUCB2, NUCKS1, NUFIP1, NUP155, NUP35, NUP37, OAS1, ODC1, ODF2, ONECUT1, OR10G8, OR4F6, OR4K2, OR51B2, ORC3, OVOL1, P2RY1, PABIR1, PABPN1, PAK3, PAM, PANX1, PAQR4, PARP12, PARVB, PAX3, PAX5, PAX6, PBXIP1, PCCB, PCK1, PCLAF, PCNA, PCP4, PCYT1A, PDCD4, PDE1A, PDE7A, PDGFC, PDGFRA, PDIA5, PDK1, PDK2, PDK4, PDLIM3, PDPN, PDRG1, PEG3, PERP, PFKFB2, PFN2, PGGHG, PGLYRP1, PHF11, PHTF1, PI4KB, PIAS3, PIGN, PIK3R1, PIK3R2, PIK3R3, PIM2, PINK1, PIP5K1A, PITPNB, PITX2, PITX3, PKHD1L1, PLA2G5, PLD2, PLEC, PLEKHH2, PLEKHM3, PLIN5, PLK4, PLOD3, PLPP3, PLXNB1, PLXND1, PMAIP1, PODXL, POGLUT2, POLA2, POLE2, POLG, POLR2A, POLR2D, POLR2E, POLR2J, POLR3B, POLR3E, POSTN, POU2F1, POU2F2, PPFIA4, PPIC, PPME1, PPP1CA, PPP1R16B, PPP1R9A, PPP2R5B, PPP2R5C, PRDX4, PREB, PRIM1, PRKAB1, PRKACA, PRKACG, PRKAG2, PRKAR1A, PRKAR1B, PRKAR2A, PRKCA, PRKCD, PRKDC, PRPH, PRPS1, PRSS35, PSD2, PSEN1, PSMA4, PSMA6, PSMB4, PSMC4, PSMD1, PSMD13, PSMD4, PSMD6, PSME1, PSME2, PSMG4, PSRC1, PTAR1, PTCH2, PTCHD4, PTDSS1, PTGER4, PTGS1, PTOV1, PTPN1, PTPN5, PTPRC, PTPRE, PTPRJ, PTX3, PUS1, PXMP4, RAB17, RAB34, RAB5A, RAD51D, RALA, RALGAPA1, RALGDS, RAP1B, RAP2B, RAPGEF3, RARB, RARRES1, RASGRF1, RASL12, RBM45, RBM5, RCN1, RECQL5, REEP4, REEP6, REN, RERE, RETREG1, RFC4, RFC5, RFLNB, RGCC, RGS2, RHBDD3, RIF1, RIGI, RNASE1, RNASEH2B, RNF141, RNF144B, RNF150, RNF166, ROPN1L, RORA, RPA2, RPA4, RPL10A, RPL11, RPL12, RPL13, RPL27A, RPL32, RPL34, RPL36AL, RPL9, RPP14, RPS15, RPS15A, RPS18, RPS21, RPS24, RPS28, RPS4X, RPS6KA3, RPS6KA4, RPS6KB1, RPS6KB2, RPS9, RRAS, RRAS2, RRM2B, RRP1, RSRC2, RUFY1, RUNX2, S100A10, S100A4, S100A7A, S100B, SAC3D1, SACM1L, SAMD4A, SCD, SDC1, SEC14L5, SEC24D, SEL1L3, SELL, SEMA3A, SEMA3B, SEMA3C, SEMA6D, SEMA7A, SERP1, SERPINA1, SERPINE1, SERPINH1, SETBP1, SFTPB, SGCD, SGMS1, SH2B3, SH2D1A, SKP2, SLA, SLAMF1, SLBP, SLC16A3, SLC16A5, SLC16A6, SLC1A5, SLC20A1, SLC24A3, SLC25A10, SLC25A40, SLC27A2, SLC35B2, SLC35H1, SLC37A4, SLC39A10, SLC39A6, SLC43A3, SLC49A4, SLC6A15, SLC6A19, SLC6A8, SLC7A1, SLC7A7, SLC9A1, SLC9A7, SMIM13, SMIM20, SMOX, SMPDL3A, SMURF1, SMYD3, SNRPD1, SNX10, SOD3, SOWAHA, SOX17, SOX4, SOX9, SP1, SPAG5, SPATA2L, SPDEF, SPDL1, SPHK2, SPIN1, SPMIP6, SPOP, SPP1, SPPL2B, SPTLC2, SPX, SQLE, SRPX, SRSF10, SSX3, ST6GALNAC1, ST8SIA2, STAT3, STAT4, STAT5A, STAT6, STIP1, STK24, STRADA, STX12, STXBP1, SUPT4H1, SWAP70, SYK, SYNPO, SYT1, SYT11, TACSTD2, TAF9, TAFA5, TAGLN, TALDO1, TANK, TAP1, TAPBP, TBC1D14, TBC1D3F, TCEA1, TCF4, TCF7L2, TCL1A, TESK1, TESMIN, TFDP1, TFDP2, TFPI, TFRC, TGDS, TGFA, TGFBR2, TGFBR3, THBD, THBS1, THBS2, THY1, TIMP3, TIPIN, TK1, TLCD4, TLR5, TMCO6, TMED1, TMEM131, TMEM191B, TMEM218, TMEM43, TMPRSS4, TNFAIP2, TNFAIP8, TNFRSF10C, TNFRSF12A, TNFRSF14, TNFRSF25, TNFSF10, TNS3, TNS4, TOM1L1, TP53I11, TPD52L2, TPSB2, TPX2, TRA2A, TRABD2A, TRAF1, TRAM2, TRERF1, TRIM14, TRIM2, TRIM44, TRIM6, TRPV4, TRRAP, TSC1, TSC22D2, TSHB, TSPAN13, TSPOAP1, TUBA4A, TUBA8, TUBB6, TUBG1, TUG1, TYROBP, UBA52, UBC, UBD, UBE2C, UBE2D1, UBE2D2, UBE2E2, UBE2K, UBE2M, UBE2N, UBE2Q2, UBE4B, UBIAD1, UBL4A, UCK2, UQCR11, UQCRC2, UQCRH, UQCRQ, UROD, USP12, USP32, UTP3, VAMP2, VAMP3, VAMP5, VAMP7, VAMP8, VASH1, VBP1, VCAN, VEGFA, VEGFD, VIPR1, VIPR2, VNN1, VOPP1, VTN, WDR76, WEE1, WNT1, WNT4, WNT5A, WNT9A, XAB2, YPEL5, YWHAB, ZDHHC21, ZFP36, ZFP36L2, ZNF230, ZNF25, ZNF354B, ZNF404, ZNF518A, ZNF544, ZNF593, ZNF804A, ZNG1A, ZNRF3, ZSWIM7, ZWINT

Column: ADVS-8-2101458-s006.xlsx-S_Table_8_1_TCGA-Unnamed_100
Caption: Supporting Table 8.1  Click here for additional data file
Genes (1131): A2M, AADAC, AARD, ABCA7, ABCC8, ABCD2, ABCG1, ABCG5, ABHD17A, ABL1, ACADS, ACE, ACKR3, ACO2, ACSM1, ACTN2, ACTN4, ACVR1, ADA, ADAM10, ADAMTS1, ADCY7, ADD1, ADH4, ADIPOQ, ADIPOR2, ADIRF, ADK, ADORA2B, AGFG1, AGL, AGRN, AHCYL2, AHR, AIFM1, AKR1B1, ALAS2, ALDH1A3, ALG3, ALOX5, ALOXE3, ALX1, AMOT, AMPD3, ANAPC11, ANAPC15, ANGPTL4, ANKRD29, ANKRD33B, ANKRD46, ANLN, ANP32A, ANP32E, ANXA1, ANXA5, AOC2, AP1M1, AP3M1, APEX1, APLN, APOBEC3B, APOE, APOL6, APP, APRT, ARFGEF2, ARHGAP15, ARHGAP18, ARHGAP35, ARHGDIA, ARHGEF2, ARHGEF40, ARHGEF5, ARLN, ARMC7, ARMCX3, ARPC5L, ASB17, ASNS, ASS1, ATF4, ATF5, ATG14, ATOX1, ATP10A, ATP11A, ATP1B3, ATP2B3, ATP2C2, ATP5IF1, ATP5MF, ATP6AP2, ATP6V0D1, ATP6V1B2, ATRX, ATXN1, AURKA, B2M, BACE2, BARD1, BARX1, BCAR3, BCCIP, BCL2L15, BCL3, BCL6, BCL6B, BEX3, BEX4, BGN, BHLHE40, BID, BIK, BIRC3, BIRC6, BLCAP, BLNK, BMI1, BMP5, BMS1, BMX, BNIP2, BRCA2, BRK1, BTG1, BUB1, C10orf120, C1QA, C1QTNF7, C1orf115, C4BPB, C5, CA2, CACNA1A, CACNG4, CADM1, CALM1, CAPN2, CARD10, CASC3, CASP3, CASP4, CAT, CAVIN1, CBARP, CBL, CBLB, CCL20, CCN2, CCNB1, CCNB3, CCNC, CCND3, CCNE1, CCNG2, CCNH, CCNL1, CCPG1, CCR1, CCR8, CCS, CD14, CD164, CD1D, CD200, CD38, CD3D, CD63, CD68, CDC20, CDC25A, CDC25C, CDC27, CDC42EP3, CDCA8, CDH13, CDH5, CDKN1B, CDKN3, CDS1, CEACAM19, CEBPA, CENPF, CENPM, CENPU, CFAP126, CFB, CFHR1, CGNL1, CGREF1, CH25H, CHAF1B, CHD4, CHLSN, CHRD, CHRNB2, CHST11, CHST2, CINP, CKB, CKS1B, CLCA2, CLDN1, CLDN11, CLDN22, CLGN, CLK1, CLSTN1, CLTA, CLU, CMPK2, CMTM3, CNGA1, CNIH4, CNN2, CNOT2, COL23A1, COL4A3, COL5A3, COL7A1, COPZ2, CORO1C, COTL1, COX6C, COXFA4, CPPED1, CR2, CRABP1, CRIP2, CRISPLD1, CRYBB2, CSF3, CSRNP1, CST3, CTNNA1, CTNNB1, CTR9, CTRL, CTSO, CTSS, CTSV, CUL1, CUL4A, CWH43, CX3CL1, CXCL1, CXCL14, CXCL8, CYB5B, CYBRD1, CYC1, CYCS, CYP1A1, CYP1B1, CYP21A2, CYP2A6, CYP2J2, CYRIB, CYSLTR1, DACT1, DAP, DBF4, DBNDD2, DBX1, DCLK1, DCN, DCP1A, DCP2, DDC, DDIT3, DDR2, DDX3Y, DDX5, DEFB129, DEPDC1, DEPTOR, DGAT1, DHODH, DHRS1, DHRS12, DHRS2, DHX57, DIAPH3, DIP2A, DKC1, DLAT, DLC1, DLK1, DMC1, DNAAF10, DNAI2, DNAJA4, DNAJC2, DNAJC6, DNM2, DPEP3, DPH6, DPP3, DPT, DPYSL4, DTX2, DUSP16, DUSP5, DUSP7, DYRK2, DYSF, E2F3, E2F8, EBF1, EBF2, EBP, ECHDC3, ECM1, EEF1A2, EEIG1, EFHD2, EFNA5, EGR1, EIF2S1, EIF3E, EIF4A2, EIF4H, ELAVL4, ELOC, ELOVL1, EMC9, EML1, EML5, EMP1, ENO1, ENPP2, ENPP3, ENPP5, EP300, EPB41L3, EPHA1, EPHA7, EPHX1, ERBB3, ERCC1, ERF, ESRRG, EVC, EXOC4, EXTL2, EZH2, F2RL1, F7, FADS1, FAIM2, FAM167B, FAM229B, FAM43A, FANCA, FAT1, FBXO24, FBXO3, FCN1, FDFT1, FDPS, FERMT1, FERRY3, FGGY, FGL2, FGR, FHL1, FHOD1, FIG4, FKBP1A, FOS, FOXA1, FOXJ2, FOXO1, FSTL1, FTL, FZD2, FZD3, FZD7, G3BP2, G6PC2, GABRD, GADD45A, GAL3ST4, GALNT12, GAMT, GAR1, GART, GATA2, GATA6, GBP1, GCFC2, GCLM, GEMIN6, GINS2, GINS4, GJA1, GJA3, GLIPR1, GLRA2, GLRX, GLT8D2, GLUD2, GLUL, GMFB, GMFG, GNA11, GNAS, GNB1, GNE, GPLD1, GPR17, GPR19, GPRASP1, GPX3, GRB2, GRIA1, GRIK2, GRK2, GSE1, GSK3B, GSTA4, GTF2A2, GUF1, GXYLT2, GYG1, GZMA, H2AC21, H2BC5, H2BC9, H3-3B, H3C7, H4C5, HAS1, HBD, HBP1, HCK, HDAC1, HDAC9, HERC3, HHAT, HIP1R, HIPK2, HIVEP3, HJURP, HLA-DMB, HLA-DPB1, HLA-DQA1, HLA-G, HMGA1, HMGA2, HMOX1, HMOX2, HNF4A, HNRNPA1, HNRNPD, HNRNPDL, HNRNPL, HOMER2, HORMAD1, HOXC6, HOXD11, HOXD8, HPCAL1, HPGD, HRH2, HS3ST3B1, HTT, IARS2, ICA1, ICAM2, ID4, IFI30, IFI6, IFIT1, IFNA10, IFNA13, IFNA8, IGFBP5, IGFBP6, IGFBP7, IKBIP, IL17A, IL1R2, IL5, IL5RA, IL6, ILRUN, IMMT, IMPDH2, INHBC, INPP4B, IRF2BPL, IRF3, IRF6, IRS1, IRS2, ITCH, ITGA6, ITGB4, ITGB5, ITGB8, ITLN1, ITPR2, ITSN1, JAG1, JTB, JUN, JUNB, KATNB1, KATNIP, KCNB1, KCNJ3, KCNJ4, KCNK1, KDELR2, KDM3A, KDM6B, KIF11, KIF18B, KIFC1, KL, KLF13, KLF4, KLF5, KLHL7, KNSTRN, KNTC1, KPNA5, KRABD1, KRT4, KRT5, KRTAP4-8, LAMA5, LAMB1, LAMB4, LAMP3, LARS2, LCN2, LDHAL6B, LDLR, LEPROT, LIMK2, LIN9, LMNA, LMOD1, LOXL1, LPAR3, LRCH4, LRRC4, LRRC49, LTBP2, LYN, LYPLA1, LYZ, M6PR, MAD2L1, MAN2A1, MAP2K1, MAP2K2, MAP3K1, MAP3K13, MAP3K7, MAPK1, MAPK10, MAPK13, MAPK3, MAPKAPK3, MAPRE2, MARCKSL1, MAT1A, MAT2A, MBD1, MBD4, MBNL1, MBTPS1, MC1R, MC5R, MCF2L, MDC1, MDM2, ME1, MED19, MED6, MEF2C, MEIS1, MELK, METTL3, MFAP2, MFN1, MFSD1, MIDN, MIPEP, MIS18BP1, MLH1, MLST8, MLXIPL, MMRN1, MNS1, MNX1, MORC3, MOXD1, MPEG1, MPHOSPH9, MPL, MRC1, MRPL10, MRPL15, MRPL50, MRPS23, MRPS33, MSH2, MSMO1, MSRA, MSX2, MT1X, MTIF2, MTSS1, MTUS1, MUC1, MUC2, MUC4, MXI1, MXRA7, MYC, MYO10, MYO1G, MYO5C, NAA15, NAA50, NAMPT, NBN, NCAN, NCAPG, NCKAP1, NCOA1, NDC80, NDFIP1, NDRG1, NDUFA6, NDUFS1, NECTIN2, NELFE, NES, NEU2, NHSL2, NIPBL, NKG7, NKTR, NLGN4X, NMI, NMRK1, NNAT, NNMT, NOLC1, NOP2, NOS2, NOTCH4, NOX1, NOX4, NPPB, NPTN, NPTX1, NR2C2, NR2F1, NR3C2, NRF1, NRIP1, NRM, NRP2, NTAN1, NTRK1, NUB1, NUBP1, NUF2, NUMB, NUP50, NUP58, NUP88, NUPR1, OAS1, OGDH, OGN, OLR1, OPTN, OR10G9, OR1C1, OR4D2, OSBPL3, OSMR, OSR1, OXA1L, PAF1, PAFAH1B1, PAICS, PALLD, PALM2AKAP2, PATJ, PATZ1, PAX5, PCDH20, PCDH7, PCDHA10, PCNX1, PCTP, PDE1B, PDE2A, PDE8A, PDLIM5, PDLIM7, PDP1, PDSS1, PDZRN3, PECR, PEX3, PFN1, PGF, PGM2, PGPEP1, PHF19, PHLDA1, PHYH, PIK3CA, PIK3CG, PIK3R3, PIM2, PKP1, PLAAT1, PLAAT3, PLAUR, PLCB4, PLCXD1, PLK4, PLPP2, PLPPR3, PLSCR1, PMAIP1, POLA2, POLD3, POLR1E, POLR2A, POLR2C, POLR2K, POLR3E, POLR3G, POLR3GL, POU4F1, PPAT, PPIF, PPIG, PPM1D, PPM1F, PPM1K, PPM1L, PPP1CB, PPP1R14A, PPP1R15A, PPP1R2, PPP2R1B, PPP5C, PRAG1, PRC1, PRDX2, PRDX3, PREP, PRG4, PRICKLE1, PRIM2, PRKACB, PRKAR1A, PRKAR2B, PRKCH, PRKCQ, PRKN, PRR15, PRR15L, PRR4, PRR5, PRRC2B, PRSS27, PRSS53, PRTN3, PRUNE1, PRXL2A, PSIP1, PSMA2, PSMA4, PSMA5, PSMA7, PSMB8, PSMC5, PSMD5, PSME1, PSME2, PTEN, PTGER4, PTGS2, PTMA, PTPRO, PUM3, PURA, PUS10, PXDN, PXN, QNG1, RAB14, RAB40B, RAB5C, RAD21, RAI14, RALGPS1, RAN, RASA1, RASD1, RASGEF1A, RASGRP2, RBBP4, RBM14, RBM19, RBM3, RBM34, RC3H2, RCAN1, RCC2, RDH16, RDM1, REG1A, RERG, RESF1, RET, RFC4, RFTN1, RGR, RHOB, RIDA, RIMS2, RMI2, RMND5A, RNASEH2A, RNF146, RNF149, RNF183, RNF185, RO60, ROR2, RORA, RPA3, RPL22, RPL28, RPL34, RPL38, RPL5, RPN2, RPS10, RPS19, RPS21, RPS27, RPS27A, RPS4Y1, RPS6KA4, RPS6KA5, RPS6KC1, RPS7, RPS9, RRAD, RRAS, RRN3, RSPH14, RSRP1, RUBCNL, RUNX1, RUVBL1, RUVBL2, RYR3, S100A10, S100A14, S100A9, SAC3D1, SACM1L, SAP30, SAP30BP, SDAD1, SDC2, SDHD, SEC23IP, SEC24D, SEL1L3, SELENOK, SELENOM, SEMA6A, SERINC3, SERPINE1, SET, SFPQ, SGK1, SGK3, SGMS2, SGSH, SH2D1B, SH3BP4, SH3GL2, SHH, SIGLEC1, SIN3B, SINHCAF, SIRT3, SKA2, SKIL, SKP1, SLAIN1, SLAMF6, SLC10A6, SLC12A4, SLC12A6, SLC22A14, SLC22A17, SLC25A5, SLC29A1, SLC35E2B, SLC35E3, SLC36A1, SLC38A10, SLC38A6, SLC40A1, SLC44A2, SLC4A4, SLC5A4, SLC67A1, SLC6A4, SLC6A5, SLC7A3, SLC7A5, SLC7A6, SLC7A6OS, SLC9A1, SLFN12, SLIRP, SLPI, SMAP1, SMARCAD1, SMC2, SMNDC1, SMPD1, SMTNL2, SND1, SNRPA1, SNRPB2, SNRPD1, SNRPF, SNRPG, SNX30, SOCS1, SOCS4, SOD3, SORBS2, SOX4, SPAG4, SPAG6, SPANXA2, SPART, SPC25, SPDYE1, SPHK1, SPIN1, SPINK1, SPP1, SPTY2D1, SRGAP2, SRGN, SRP14, SRPK3, SRR, SRRM2, SRSF1, SSB, SSBP1, SSRP1, ST14, ST6GAL1, ST6GALNAC4, ST7, STEAP3, STK17A, STK24, STMN4, STUM, STX4, STXBP3, SUCLG2, SULF1, SULT1A1, SULT1C2, SUPV3L1, SURF2, SWAP70, SYBU, SYNM, SZRD1, TACSTD2, TAF10, TAF11, TAF1A, TAF1C, TANGO2, TANK, TAP2, TARDBP, TBC1D9B, TBL1XR1, TBX3, TCF12, TCHH, TCIM, TCN1, TCN2, TDG, TF, TFCP2L1, TFPI, THBD, TIAM1, TK1, TLK2, TMED4, TMEM109, TMEM132A, TMEM144, TMEM151B, TMEM176A, TMEM182, TMEM229B, TMEM47, TMPRSS13, TMPRSS3, TMSB10, TMT1A, TMTC4, TNC, TNFSF10, TNPO3, TOB1, TOB2, TOMM34, TOP6BL, TOPBP1, TOR1A, TP53INP2, TPK1, TPSAB1, TPSD1, TRAF1, TRAF3IP3, TRAM1, TRAM2, TRIAP1, TRIM7, TRMT61A, TROAP, TRPA1, TRPC6, TSC22D3, TSFM, TSKU, TSPAN2, TSPYL4, TTC3, TTC39B, TUBA4A, TUBB3, TXNRD1, TXNRD3, U2AF2, UAP1, UBA7, UBB, UBE2D3, UBQLN1, UCP2, UGT2B15, UNC119, UNC5A, UQCRFS1, USP25, USP29, USP46, UTS2B, VAMP5, VAMP7, VAV1, VAV2, VAV3, VCL, VDAC1, VIM, VNN1, VPS37A, WDR37, WDR46, WEE1, WIPI1, WLS, WNK1, WNT3A, WSB1, WSCD1, XRCC5, YIF1B, YTHDF1, YWHAB, YWHAH, YWHAQ, ZBED4, ZBTB33, ZBTB47, ZBTB5, ZC3HAV1L, ZFAND1, ZFAND5, ZFR2, ZIC3, ZKSCAN3, ZMAT3, ZNF148, ZNF185, ZNF24, ZNF395, ZNF485, ZNF560, ZNF564, ZNF766, ZNRD2, ZWILCH
